Paper: PMC3541360
Source: Rummagene, which extracts columns of genes from supplementary tables. Genes are given as human symbols even where the study used another organism, and not in the table's order.

Column: pone.0053137.pdf-2-Unnamed_2
Genes (7): FLVCR2 AGT ITGA2B GGT1 GUCY2C SFXN1 SERPINA1

Column: pone.0053137.pdf-2-Unnamed_9
Genes (6): FLVCR2 CGA TGM2 FBN2 SERPINA1 AGA

Column: pone.0053137.s012.doc-0-Gene_Name
Caption: the correlation map, including MYC, VEGF-A, BCL-2, HIF1-α, MYB, PDGF-A, PDGFR-β, KRAS, and TERT (**Table S2**)  CF o and CQ o values of TRRs of genes containing well-studied promoter G4s. (DOC)  Click here for additional data file
Genes (5): TERT KIT MYC MYB PDGFA

Column: pone.0053137.s012.doc-0-Ensembl_ID
Genes (9): KIT MYB HIF1A TERT PDGFRB BCL2 PDGFA MYC VEGFA
